Paper: PMC11192742
Gene lists read by software from the paper's tables and supplementary files (Rummagene). Names were converted to human gene symbols, whatever the organism studied; row order is not kept.

Column: 41467_2024_49316_MOESM1_ESM.docx-0-Gene
Genes (22): APEX2, BARD1, BRCA1, BRCA2, BRIP1, FEN1, LIG1, LIG3, MDC1, MRE11, NBN, PALB2, PARP1, RAD50, RAD51, RAD51B, RAD51C, RAD51D, RAD54L, RBBP8, SHLD1, TRIP13

Column: 41467_2024_49316_MOESM4_ESM.xlsx-Pathway_analysis_Fig_7E-Gene
Genes (2100): AAAS, AARS1, AATF, ABCC1, ABCC2, ABCC5, ABCF1, ABI3BP, ABL1, ABL2, ACACA, ACD, ACIN1, ACRV1, ACTL8, ACTR5, ACTR8, ACVR2A, ACVR2B, ADAM29, ADAMTS12, ADAMTS13, ADAMTS16, ADAMTS17, ADAMTS6, ADAMTSL1, ADAT2, ADH6, ADM2, ADNP, AFF4, AFG2A, AGAP3, AGAP4, AGAP5, AGAP6, AGO1, AGO3, AGPAT4, AGTPBP1, AHCTF1, AHRR, AIFM1, AKAP8L, AKAP9, AKNAD1, AKR1B10, AKR7L, AKT3, ALDH18A1, ALDH1B1, ALDH1L2, ALDH8A1, ALG11, ALG1L2, ALMS1, ALYREF, AMER1, AMH, AMIGO3, AMMECR1, AMOTL1, AMOTL2, ANAPC1, ANAPC2, ANKHD1, ANKHD1-EIF4EBP3, ANKLE1, ANKLE2, ANKRD11, ANKRD13B, ANKRD17, ANKRD26, ANKRD50, ANKRD6, ANO5, ANP32B, ANP32E, AOC2, AP1AR, AP1G1, AP3M1, APAF1, APEX2, APPL1, ARCN1, ARFGEF2, ARHGAP10, ARHGAP11A, ARHGAP11B, ARHGAP17, ARHGAP28, ARHGAP33, ARHGAP35, ARHGEF16, ARHGEF28, ARHGEF39, ARID1A, ARID1B, ARID4B, ARIH2, ARK2C, ARL5B, ARL6IP6, ARTN, ASAH2B, ASAP1, ASB14, ASB16, ASIC3, ASNS, ASPM, ASXL1, ASXL3, ATAD2, ATAD3A, ATAD3B, ATAD5, ATF7IP, ATG2B, ATOSB, ATP11B, ATP11C, ATP2A1, ATP6V0A4, ATP6V1E2, ATP7A, ATP8B2, ATR, ATRIP, ATXN1L, ATXN2L, ATXN7, ATXN7L2, AURKA, AUTS2, AXIN1, BAAT, BACH2, BAG6, BAHCC1, BAP1, BAZ1A, BAZ1B, BAZ2A, BCAR1, BCCIP, BCL11A, BCL9, BCL9L, BCLAF1, BCOR, BCORL1, BEND3, BEST2, BICD2, BICRA, BIRC6, BIRC7, BLTP3A, BMP4, BMP6, BMS1, BOD1L1, BOP1, BPTF, BRAF, BRCA1, BRCA2, BRD1, BRD10, BRD2, BRD3, BRD7, BRIP1, BRME1, BRPF1, BRPF3, BRS3, BRWD3, BTAF1, BUB1, BUB1B, BUB3, BYSL, C2CD2L, C2CD3, C5, CABLES2, CACFD1, CACNA2D1, CACNA2D2, CACUL1, CAD, CALCA, CAMSAP1, CAPN15, CASP2, CASP8AP2, CASP9, CAVIN4, CBFA2T2, CBL, CBLB, CBLL1, CBS, CBX1, CBX2, CBX5, CCAR1, CCAR2, CCDC14, CCDC142, CCDC15, CCDC150, CCDC171, CCDC18, CCDC27, CCDC54, CCDC62, CCDC66, CCDC77, CCDC88C, CCDC93, CCHCR1, CCNA2, CCNB3, CCNE2, CCNF, CCNJ, CCNK, CCNL1, CCNT2, CCSER2, CCT3, CD24, CDC20, CDC25A, CDC25B, CDC37L1, CDC40, CDC42BPG, CDC5L, CDC6, CDC7, CDCA2, CDCA3, CDCA5, CDCA7, CDCA8, CDH24, CDIN1, CDK11A, CDK11B, CDK12, CDK13, CDK16, CDK19, CDK2, CDK5RAP2, CDK9, CDKAL1, CDKN2A, CDKN2B, CDNF, CDON, CDR2L, CDT1, CDV3, CEBPZ, CELF1, CELSR3, CENPA, CENPC, CENPE, CENPF, CENPH, CENPI, CENPN, CENPU, CEP104, CEP128, CEP131, CEP135, CEP152, CEP162, CEP164, CEP170, CEP192, CEP295, CEP43, CEP55, CEP57, CEP63, CEP78, CEP85, CEP95, CEP97, CERS6, CFDP1, CHAF1A, CHAMP1, CHAT, CHD2, CHD3, CHD4, CHD6, CHD7, CHD8, CHEK1, CHERP, CHFR, CHML, CHTF18, CHTOP, CILK1, CILP2, CIP2A, CIT, CIZ1, CKAP2L, CKS2, CLASP1, CLCN5, CLDN15, CLDN6, CLEC16A, CLEC2D, CLGN, CLK2, CLSPN, CLSTN2, CLTCL1, CLTRN, CNKSR1, CNKSR3, CNNM2, CNOT1, CNOT10, CNOT6, CNOT7, CNR2, CNTFR, CNTLN, CNTRL, COL11A1, COL14A1, COL21A1, COL9A1, COLQ, COPA, COPG1, CORO7, COX15, COX19, COX8C, CPAP, CPB1, CPLX4, CPSF1, CRAMP1, CREB3L4, CREBBP, CREBZF, CROCC, CRTAC1, CRTC2, CRYBG3, CSDE1, CSGALNACT2, CSNK1E, CSNK2A2, CSTF2, CTBP1, CTBP2, CTCF, CTDP1, CTIF, CTPS1, CTRL, CTSV, CUL4B, CWC22, CWC25, CWH43, CXXC4, CYP26B1, CYP2W1, CYTH1, DAB2IP, DAPL1, DAXX, DAZAP1, DAZL, DBF4, DCAF1, DCAF10, DCAF12, DCAF16, DCAF17, DCAF4L1, DCAF7, DCAF8L1, DCLRE1B, DCP1A, DCT, DDI2, DDX10, DDX11, DDX18, DDX19A, DDX21, DDX27, DDX31, DDX39B, DDX42, DDX46, DDX50, DDX51, DDX55, DDX6, DEK, DENND4B, DENND6A, DEPDC1, DFFB, DGAT2, DGCR8, DGKD, DGKH, DHTKD1, DHX15, DHX30, DHX34, DHX38, DHX57, DHX8, DHX9, DIAPH2, DIP2A, DIP2C, DIXDC1, DKC1, DLG5, DLL1, DLX1, DLX2, DLX5, DLX6, DMAP1, DMRT1, DNA2, DNAH10, DNAJB4, DNAJB5, DNAJC11, DNAJC13, DNAJC16, DNAJC2, DNAJC9, DNASE1, DNASE1L2, DNASE2B, DNM3, DNMT1, DNMT3B, DNTTIP2, DOCK11, DOP1A, DOT1L, DPH2, DPYSL4, DROSHA, DSN1, DTL, DUOX2, DUOXA1, DUS1L, DUSP7, DVL1, DVL3, DYNC1H1, DYNLT2, DYRK1A, DYRK2, E2F1, E2F2, E2F3, E2F4, EBF3, ECT2, EDC3, EDC4, EDRF1, EEPD1, EFS, EHMT1, EHMT2, EIF1AD, EIF2B5, EIF3A, EIF3B, EIF4EBP2, EIF4G1, EIF4G3, EIF5B, ELAPOR2, ELAVL1, ELOA, ELP1, EMD, EME1, EML4, EMSY, ENO3, EP400, EPB41, EPC1, EPC2, EPG5, EPHB2, EPM2AIP1, EPRS1, ERAS, ERCC4, ERCC5, ERCC6, ERCC6L, ERI2, ERICH1, ESPL1, ESRP1, ESRP2, EVX1, EWSR1, EXO1, EXOC8, EXOSC10, EXOSC2, EXOSC3, EXOSC6, EXOSC7, EXOSC9, EYA1, EZH2, EZHIP, EZR, F13B, FAF2, FAM107B, FAM110A, FAM111B, FAM117B, FAM120B, FAM133A, FAM156A, FAM161A, FAM168B, FAM186B, FAM193A, FAM209A, FAM20B, FAM219A, FAM53B, FAM53C, FANCA, FANCC, FANCD2, FANCE, FANCG, FANCI, FANCL, FANCM, FASN, FAT2, FAT4, FBH1, FBLN1, FBRS, FBRSL1, FBXO10, FBXO11, FBXO30, FBXO42, FBXO43, FBXO46, FBXO5, FBXW10, FBXW8, FEN1, FERMT1, FGD1, FGF12, FGF17, FGF5, FGFR4, FHIT, FHOD3, FIGNL1, FIP1L1, FKTN, FLNB, FMR1, FNBP1L, FNDC8, FNIP2, FOXD4, FOXD4L4, FOXH1, FOXJ2, FOXJ3, FOXK1, FOXK2, FOXM1, FOXN3, FOXN4, FOXO3, FOXO3B, FOXP1, FOXP2, FOXR1, FRMD4A, FSD2, FUBP1, FUBP3, FUS, FUT9, FXR1, FYB2, GABRR2, GAK, GALNT13, GAPVD1, GAR1, GARNL3, GARS1, GATAD2A, GATAD2B, GBF1, GBX2, GCC1, GCM1, GCN1, GDAP2, GDNF, GDPD3, GEN1, GFPT1, GFRA3, GGA2, GIGYF1, GINS3, GINS4, GIT1, GJB7, GLCCI1, GLE1, GLI3, GLP1R, GMCL1, GMEB1, GMEB2, GMPS, GNB3, GNE, GNL2, GNL3, GNL3L, GNRH1, GOLGA1, GOLGA2, GOLGA3, GOLGA4, GOLGA6A, GON4L, GOPC, GOSR1, GPATCH8, GPC2, GPC3, GPC6, GPN2, GPR161, GPR173, GPR179, GPR63, GPRIN2, GPSM1, GPSM2, GREB1L, GRHL1, GRIPAP1, GRM1, GRM2, GSDMB, GSE1, GSK3B, GTF2IRD1, GTF3C1, GTF3C2, GTF3C3, GTF3C4, GTF3C5, GTPBP1, GTPBP4, GTSE1, GUCA1B, H1-0, H2AB1, H2BC8, HAUS3, HAUS6, HBS1L, HCFC1, HCN3, HDAC2, HDAC4, HDAC5, HDAC6, HDGF, HDGFL2, HDLBP, HEATR5B, HECA, HELLS, HELZ, HEMGN, HEPACAM2, HGS, HIC2, HIF1AN, HIRA, HIRIP3, HIVEP1, HJURP, HLTF, HMGB2, HMGB3, HMGN5, HMMR, HMX2, HNRNPA0, HNRNPA1, HNRNPA1L2, HNRNPA2B1, HNRNPA3, HNRNPAB, HNRNPD, HNRNPH1, HNRNPH3, HNRNPK, HNRNPM, HNRNPR, HNRNPU, HNRNPUL2, HP1BP3, HROB, HSD17B13, HSF1, HSF2, HSPA14, HSPD1, HTATSF1, HTT, HUNK, HUWE1, HYAL1, IARS1, IBA57, ICE1, IDI2, IFT74, IGF1R, IGF2R, IGFALS, IGFBPL1, IGHMBP2, IGSF9, IL17F, IL1RAPL1, IL20RB, ILF3, IMPDH2, INAVA, INCENP, INHBC, INHBE, INO80D, INPPL1, INSC, INTS1, INTS11, INTS6L, INTS7, INTS8, INTS9, IPO9, IPPK, IQCB1, IQGAP3, IRF2BP2, IRS1, IRS4, ISG20L2, ISY1, ITGB1BP2, ITLN2, IVNS1ABP, IWS1, JADE1, JADE3, JARID2, JMJD1C, JOSD1, JPT2, JRK, JRKL, KANK4, KANSL1, KARS1, KAT6A, KAT6B, KATNA1, KAZALD1, KBTBD12, KCNH8, KCNJ14, KCNK2, KCNMB3, KCNQ5, KCTD16, KCTD19, KDM1A, KDM1B, KDM2A, KDM2B, KDM3A, KDM4A, KDM4B, KDM4C, KDM4D, KDM5B, KDM5C, KDM6B, KDM7A, KHDC3L, KHDC4, KHDRBS1, KHSRP, KIAA1143, KIAA1549, KIAA1958, KIAA2013, KIF11, KIF13A, KIF14, KIF15, KIF18A, KIF18B, KIF20A, KIF20B, KIF21B, KIF22, KIF23, KIF24, KIF26A, KIF2C, KIF4A, KIF4B, KIF5B, KIFC1, KIN, KLF13, KLF8, KLHL14, KLHL15, KLHL18, KLHL24, KLHL31, KLHL9, KMT2A, KMT2B, KMT2C, KMT2E, KMT5A, KMT5B, KNTC1, KPNA5, KPNA6, KPNB1, KREMEN2, KRI1, KRT5, LAG3, LARGE2, LARP1, LARP4B, LAS1L, LATS1, LBR, LCA5, LCAT, LCOR, LCORL, LDB1, LGALS9C, LGR5, LHX1, LHX5, LIMD1, LIN28B, LMNB1, LMNB2, LMOD2, LMX1A, LNP1, LPAR2, LPAR4, LRCH2, LRCH3, LRCH4, LRIG2, LRP6, LRRC1, LRRC20, LRRC26, LRRC41, LRRC47, LRRC58, LRRC66, LRRC8D, LRTM3, LSM14B, LSM8, LSMEM1, LSMEM2, LTA, LTB4R2, LTN1, LTV1, LUC7L2, LY6G6C, LYAR, LYG1, LZTS2, MACO1, MAD2L1, MAFG, MAGEB6, MAGI1, MAGI3, MAML1, MAP2K7, MAP3K4, MAP3K7, MAP4K4, MAP4K5, MAPK7, MARCHF5, MARCHF6, MARCKS, MARK2, MAST2, MASTL, MAZ, MBTD1, MCM10, MCM2, MCM3, MCM3AP, MCM4, MCM6, MCM7, MCM8, MCMBP, MCPH1, MCU, MDC1, MDN1, MECP2, MED1, MED12, MED13L, MED14, MED17, MED23, MED24, MED26, MEF2D, MEIS2, MELK, MEN1, MEPCE, METAP1D, METTL14, METTL25B, MEX3A, MEX3B, MEX3D, MFAP2, MFN2, MIB1, MIB2, MICAL1, MICAL3, MIIP, MIS18A, MKI67, MKRN3, MLLT10, MLLT3, MLLT6, MLXIP, MLYCD, MMS22L, MOB3B, MORC2, MORC3, MORC4, MPHOSPH10, MPHOSPH9, MPP3, MRE11, MRRF, MSH2, MSH5, MSH6, MSL1, MSL2, MST1R, MSTO1, MTA2, MTAP, MTCL1, MTCL2, MTCP1, MTF1, MTF2, MTFR2, MTHFR, MTHFSD, MTIF2, MTMR1, MTMR14, MTMR2, MTMR4, MTMR9, MTNR1B, MTOR, MTPAP, MTRF1L, MUC17, MYB, MYBBP1A, MYC, MYH15, MYO19, MYORG, MYOT, N4BP1, N4BP2, NAA25, NAA35, NAA50, NAIF1, NASP, NAT8, NBPF1, NBPF10, NBPF11, NBPF9, NCAPD2, NCAPD3, NCAPG, NCAPG2, NCAPH, NCBP1, NCOA5, NCOA6, NCOR2, NDNF, NDST3, NDST4, NECTIN1, NEK2, NELFA, NELFB, NEURL1B, NEUROD4, NEUROG2, NFATC2IP, NFATC3, NFIB, NFRKB, NFX1, NFXL1, NFYA, NFYC, NHLH1, NHLH2, NHS, NIN, NIPBL, NKAP, NKIRAS2, NKTR, NKX2-1, NKX2-3, NKX3-2, NLRP14, NLRP9, NMU, NOA1, NOB1, NOC2L, NOL4L, NOL6, NOL8, NOL9, NOLC1, NOM1, NONO, NOP14, NOP2, NOP58, NOTCH2, NPAT, NPC1L1, NPHP4, NPIPB3, NPIPB5, NPSR1, NR2C2, NR4A1, NR4A2, NR5A1, NRDC, NRF1, NSD2, NSD3, NSUN2, NSUN6, NT5DC2, NUCLEOLIN, NUDC, NUDT21, NUF2, NUMA1, NUP153, NUP155, NUP188, NUP205, NUP214, NUP43, NUP50, NUP62, NUP93, NUTM1, NXN, NXPH2, OBSCN, ODAPH, ODC1, ODF2, ODF2L, OGA, OLIG3, ONECUT2, OPA1, OPHN1, OR2B6, OR4F29, OR4N2, ORC1, ORC3, ORC6, OSBP, OSR1, OSR2, OTUD3, OTUD5, OTULIN, OVOL2, OXGR1, OXSR1, PABIR3, PABPC1, PABPC3, PABPC4, PABPN1, PAIP2B, PAK5, PALB2, PANK1, PANX1, PAPPA2, PARD3, PARG, PARP1, PASK, PATL1, PAX1, PAX5, PAX9, PAXIP1, PBRM1, PBX1, PBX4, PCDHB15, PCF11, PCGF2, PCGF3, PCGF6, PCLO, PCNT, PCNX3, PCSK9, PDC, PDCD11, PDCD4, PDCD6IP, PDE11A, PDE7A, PDHA1, PDIK1L, PDPK1, PDPR, PDS5A, PDSS1, PDXDC1, PDZD8, PDZRN3, PEG10, PELI2, PER3, PFKFB2, PFN2, PHACTR1, PHACTR4, PHC3, PHF10, PHF13, PHF2, PHF20, PHF3, PHF6, PHF7, PHF8, PHGDH, PHIP, PHKA2, PHLDB2, PHOX2B, PHTF2, PIGA, PIK3CA, PIK3R3, PIP5K1A, PIP5KL1, PKD1, PKMYT1, PKN2, PKN3, PKP4, PLA2G12B, PLAA, PLAC1, PLAC8L1, PLCB4, PLEKHG4B, PLEKHM3, PLIN4, PLK1, PLK4, PLS1, PLXNA3, PM20D2, PMS1, PNISR, PNN, PNRC2, POGK, POGZ, POLA1, POLD1, POLD3, POLE, POLG2, POLQ, POLR1A, POLR1E, POLR2B, POLR2D, POLR3A, POLR3D, POM121, POPDC1, POU2F1, POU4F1, POU4F2, PPAN, PPAT, PPFIA2, PPIG, PPIL4, PPM1G, PPP1R10, PPP1R14D, PPP2R2D, PPP2R3A, PPP3R2, PPP4R2, PPP6R3, PPRC1, PPWD1, PRC1, PRDM10, PRDM15, PRDM2, PRDM4, PRDM6, PRIM1, PRIM2, PRKDC, PRKG2, PROM2, PROSER1, PRPF18, PRPF3, PRPF38A, PRPF38B, PRPF4, PRPF40A, PRPF6, PRPS1, PRR11, PRR14L, PRR3, PRRC1, PRRC2A, PRRC2B, PRRC2C, PRSS12, PRSS35, PRSS53, PRSS8, PSIP1, PSME4, PTBP1, PTBP2, PTCH1, PTK2, PTK6, PTPN23, PTPRS, PTX4, PUM1, PUM2, PUM3, PUS1, PUS7, PWP2, PYCR1, PYGO2, QRFP, QRICH1, QSOX2, QTRT2, R3HCC1L, RAB25, RAB3B, RAB9B, RABGAP1, RABL6, RACGAP1, RAD23B, RAD51AP1, RAD54L, RAD54L2, RAF1, RAI14, RANBP10, RANBP2, RAPGEF1, RASAL2, RASL11B, RBAK, RBBP6, RBBP7, RBBP8, RBL1, RBM10, RBM12, RBM12B, RBM14, RBM15, RBM15B, RBM17, RBM25, RBM27, RBM28, RBM33, RBM41, RBM6, RBMX, RBMXL2, RBP3, RBPJ, RC3H1, RCC1, RCC2, RCL1, RCOR2, REC8, RECK, RECQL4, REPS1, REPS2, RERE, REXO1, REXO4, REXO5, RFC1, RFC4, RFC5, RFPL4B, RFWD3, RFX5, RGP1, RGPD3, RHOBTB1, RIC1, RICTOR, RIF1, RIMOC1, RIOK1, RIPK4, RIPOR1, RIPPLY1, RLF, RLIM, RMI1, RMI2, RMND1, RMND5A, RNF122, RNF123, RNF144A, RNF150, RNF168, RNF214, RNF217, RNF220, RNF26, RNF32, RNF38, RNF4, RNF40, RNF44, RNGTT, RNMT, RNPS1, RPA4, RPF2, RPIA, RPL11, RPL22, RPL36A, RPRD1B, RPRD2, RPS2, RPS6KA5, RRAGD, RRM1, RRM2, RRN3, RRP1, RRP12, RRP1B, RRP9, RSF1, RSKR, RSPO1, RSRC2, RTKN2, RTL8A, RTL8B, RUMY1, RUMY2, RUMY4, RUNX1T1, RUSC2, RUSF1, RYBP, S100PBP, SACK1C, SACK1D, SAFB, SAP130, SAR1A, SART1, SART3, SASS6, SBF1, SBK1, SBSPON, SCAF4, SCAF8, SCAI, SCART1, SCGB3A2, SCLT1, SCMH1, SCML1, SCML2, SCN11A, SCN5A, SCUBE1, SCUBE3, SEC16A, SEC23IP, SEC24C, SEC63, SECISBP2, SEMA3D, SEMA4C, SEMA5B, SENP1, SENP2, SENP5, SENP6, SEPHS1, SERINC5, SERTAD4, SET, SETBP1, SETD1A, SETD1B, SETD2, SETD5, SETD6, SETDB1, SETX, SF1, SF3A1, SF3A2, SF3A3, SF3B1, SF3B2, SF3B3, SF3B4, SFMBT1, SFPQ, SFSWAP, SFXN2, SGCD, SGK3, SGO1, SGO2, SH3RF3, SHB, SHCBP1, SHISA2, SHISA3, SHLD2, SHPRH, SIAH1, SIGMAR1, SIM1, SIRT1, SKIDA1, SKIL, SKP2, SLAIN2, SLC10A5, SLC12A8, SLC16A1, SLC16A7, SLC23A1, SLC25A34, SLC25A38, SLC25A51, SLC25A52, SLC26A7, SLC28A1, SLC30A2, SLC35D4, SLC35G6, SLC37A3, SLC39A7, SLC43A1, SLC44A5, SLC45A2, SLC4A5, SLC67A2, SLC6A16, SLC7A3, SLC7A6, SLC9A3, SLC9A4, SLC9A5, SLCO5A1, SLFNL1, SLK, SLX4, SLX4IP, SMAD7, SMARCA4, SMARCA5, SMARCC1, SMC1A, SMC2, SMC3, SMC4, SMC5, SMC6, SMCR8, SMG1, SMG5, SMG7, SMNDC1, SMPD4, SMU1, SMURF1, SNAPC4, SNCAIP, SNIP1, SNRNP200, SNRNP48, SNX30, SON, SOS1, SOX12, SOX30, SOX4, SP9, SPACA4, SPAG5, SPATA12, SPDL1, SPECC1L, SPEN, SPICE1, SPIN4, SPIRE2, SPPL2C, SPRY3, SPSB3, SPTBN2, SRBD1, SRCAP, SRF, SRL, SRPK1, SRRM1, SRRM2, SRRT, SRSF1, SRSF10, SRSF11, SRSF12, SRSF4, SS18L1, SSBP3, SSRP1, ST6GAL2, ST8SIA2, STAG1, STAG3, STC2, STIL, STK35, STK38, STK4, STK40, STOX1, STRBP, STT3A, STXBP5, SUCO, SUFU, SUPT16H, SUPT3H, SUPV3L1, SURF6, SUSD5, SUV39H1, SUV39H2, SUZ12, SVEP1, SYAP1, SYF2, SYNCRIP, SYNE1, TAB2, TACC3, TACR1, TAF1, TAF15, TAF1L, TAF2, TAF3, TAF4B, TAF5, TAF5L, TAF6, TAOK2, TARDBP, TARS1, TARS2, TAS1R3, TAS2R19, TAS2R31, TASOR2, TBC1D13, TBC1D25, TBC1D31, TBC1D32, TBCD, TBL1XR1, TBL3, TBP, TCEANC, TCERG1, TCF20, TCF3, TCF7L2, TCOF1, TCP1, TECTA, TEDC1, TEDC2, TEKT5, TENT4A, TERF2, TESK1, TET1, TET2, TET3, TEX10, TFAP2E, TFAP4, TFDP2, TFDP3, TGS1, THOC2, THOC6, THRAP3, THUMPD1, TICRR, TIGD1, TIGD2, TIGD7, TIMELESS, TJAP1, TKTL2, TLE3, TLK2, TLN1, TLR9, TLX3, TMCC1, TMEM120B, TMEM131L, TMEM139, TMEM212, TMEM215, TMEM31, TMEM35A, TMEM39A, TMEM39B, TMF1, TMPO, TMPRSS11F, TMPRSS6, TNFRSF13C, TNNC1, TNPO3, TNRC18, TNRC6A, TNRC6B, TOMM70, TONSL, TOP2A, TOP2B, TOP3A, TOP3B, TOPBP1, TOPORS, TOX3, TP73, TPCN2, TPP2, TPR, TPRN, TPX2, TRAF2, TRAF7, TRAIP, TRAPPC10, TRIM11, TRIM26, TRIM33, TRIM35, TRIM45, TRIM46, TRIM48, TRIP11, TRIT1, TRMT10B, TRMT11, TRMT13, TRMT44, TRMT6, TRO, TROAP, TRRAP, TSC1, TSC2, TSC22D2, TSEN2, TSHR, TSNARE1, TSPYL6, TSSK3, TSTD2, TTC13, TTC28, TTC3, TTF1, TTF2, TTI1, TTK, TTLL5, TUBB, TUFT1, TUG1, TULP3, TULP4, TUSC1, TUT1, TUT4, TWNK, TXLNA, TXLNG, TXNRD1, U2AF1, U2SURP, UBA1, UBALD1, UBAP2, UBAP2L, UBE2C, UBE2G2, UBE2I, UBE2O, UBE2R2, UBE4A, UBE4B, UBFD1, UBN1, UBN2, UBP1, UBQLN2, UBR4, UBR5, UBTF, UBXN7, UCK2, UCN, UCP3, UGDH, UGGT1, ULK1, UNC13B, UNC5CL, UPF2, UPF3A, UPF3B, UPK1A, URB2, USF3, USP1, USP10, USP13, USP19, USP20, USP24, USP27X, USP28, USP31, USP34, USP36, USP37, USP42, USP48, USP49, USP7, USP9X, UST, UTP14A, UTP3, UTP4, VAC14, VARS1, VAT1L, VCP, VHL, VHLL, VIPR2, VIRMA, VPS13D, VRK1, VTA1, VTCN1, VTI1A, WAC, WAPL, WASF1, WDHD1, WDR27, WDR3, WDR33, WDR36, WDR37, WDR4, WDR5, WDR53, WDR59, WDR6, WDR75, WDR82, WDR87, WFIKKN1, WNK2, WNT11, WNT5A, WRAP73, WRN, XAB2, XKR3, XKRX, XPNPEP1, XPO1, XPO4, XPO5, XPO6, XPO7, XPOT, XRCC2, XRCC5, XRN1, YARS1, YEATS2, YME1L1, YOD1, YTHDC1, YTHDF2, YY1, YY1AP1, ZBED4, ZBTB10, ZBTB11, ZBTB12, ZBTB17, ZBTB18, ZBTB2, ZBTB24, ZBTB26, ZBTB32, ZBTB33, ZBTB34, ZBTB35, ZBTB39, ZBTB40, ZBTB43, ZBTB44, ZBTB48, ZBTB49, ZBTB5, ZBTB8A, ZBTB8B, ZBTB9, ZC3H12B, ZC3H18, ZC3H3, ZC3H4, ZC3H6, ZC3H8, ZC4H2, ZCCHC14, ZCCHC2, ZCCHC7, ZCWPW1, ZFAT, ZFP62, ZFP69B, ZFTA, ZFYVE27, ZGRF1, ZKSCAN1, ZKSCAN2, ZMIZ1, ZMYM1, ZMYM3, ZMYND19, ZMYND8, ZNF121, ZNF142, ZNF146, ZNF182, ZNF197, ZNF202, ZNF212, ZNF23, ZNF236, ZNF239, ZNF248, ZNF250, ZNF256, ZNF263, ZNF274, ZNF275, ZNF280C, ZNF281, ZNF282, ZNF286A, ZNF292, ZNF3, ZNF318, ZNF326, ZNF33A, ZNF362, ZNF367, ZNF37A, ZNF384, ZNF397, ZNF407, ZNF44, ZNF445, ZNF462, ZNF48, ZNF485, ZNF488, ZNF492, ZNF512B, ZNF514, ZNF518A, ZNF560, ZNF572, ZNF589, ZNF598, ZNF605, ZNF609, ZNF619, ZNF620, ZNF623, ZNF629, ZNF638, ZNF644, ZNF646, ZNF652, ZNF654, ZNF676, ZNF679, ZNF682, ZNF687, ZNF696, ZNF697, ZNF70, ZNF703, ZNF707, ZNF727, ZNF74, ZNF740, ZNF75A, ZNF75D, ZNF764, ZNF766, ZNF768, ZNF778, ZNF782, ZNF804A, ZNF830, ZNF98, ZNHIT6, ZNRF1, ZRANB1, ZRANB3, ZSCAN10, ZSCAN20, ZSCAN25, ZSWIM4, ZSWIM8, ZUP1, ZW10, ZWINT, ZXDB, ZXDC, ZZZ3
